Paper: PMC10920333
Gene lists read by software from the paper's tables and supplementary files (Rummagene). Names were converted to human gene symbols, whatever the organism studied; row order is not kept.

Column: Table2.docx-0-Supplementary_Table_S2_Pathogenic_and_likely_pathogenic_variants_identified_in_nuclear_DNA_by_next_generation_sequencing_5
Genes (33): ACAD9 BCS1L CLN6 DARS2 EARS2 ECHS1 FBXL4 HIBCH KIF5A LYRM4 LYRM7 MTO1 NARS2 NDUFS1 NDUFV2 OPA1 PANK2 PDHA1 PDHX PNPT1 POLG RARS2 RRM2B SLC19A3 SPG7 SPR SUCLA2 SURF1 TK2 TPP1 TSFM VARS2 WARS2

Column: Table3.docx-0-Supplementary_Table_S3_Variants_of_unknown_significance_VUS_identified_in_nuclear_DNA_by_next_generation_sequencing_5
Genes (28): ACAD9 ALG13 ATP5F1A CARS2 COQ8A CWF19L1 DLD DNAJC5 FASTKD2 GTPBP3 KIF5A LARS2 MFN2 MFSD8 MTO1 NDUFS6 NDUFS8 NOTCH3 POLG POLG2 SARS2 SLC25A3 TAFAZZIN TMEM70 TPP1 TSFM VARS2 WFS1
